Gene lists read by software from the paper's tables and supplementary files (Rummagene). Names were converted to human gene symbols, whatever the organism studied; row order is not kept.

Genes (9): BRAF, KRAS, LZTR1, NRAS, PSMD1, PTPN11, RAF1, RPS5, SOS1
Column: 41598_2022_16869_MOESM1_ESM.docx-0-Site_name
Caption: the Al-Ain region located approximately 160 km east of Abu Dhabi (UAE; Supplementary Table **S1**)  Supplementary Information

Paper: PMC9325759
